Source: Rummagene, which extracts columns of genes from supplementary tables. Genes are given as human symbols even where the study used another organism, and not in the table's order.

Genes (12): DLK1 GAPDH KLF2 LPL MAPK1 MAPK3 MYF5 MYF6 MYOD1 MYOG RPLP0 SCD
Column: ajas-19-0413.nxml--Gene_symbol
Caption: subunit P0 (RPLP0) primers were designed using the National Center for Biotechnology Information website (**Table 3**)  Primer sequences used in quantitative real-time polymerase chain reaction assaysDesminMYF5MYF6MYODMYOGC/EBPαLPLSCDPPARγERK1ERK2KLF2Sox9Pref-1β-CateninWnt10B18SGAPDHRPLP0

Paper: PMC7206403
